Paper: PMC7405371
Gene lists read by software from the paper's tables and supplementary files (Rummagene). Names were converted to human gene symbols, whatever the organism studied; row order is not kept.

Column: 12967_2020_2475_MOESM2_ESM.docx-0-Gene
Caption: For GATA3, FOXA1, KRT5 and KRT6A genes, transcript levels were also assessed using **2**  Additional file 2: Table S2. Primers sequences
Genes (5): FOXA1, GATA3, GUSB, KRT5, KRT6A
